Paper: PMC8377242
Source: Rummagene, which extracts columns of genes from supplementary tables. Genes are given as human symbols even where the study used another organism, and not in the table's order.

Column: Table_3.DOCX-0-Gene_name
Caption: primers were synthesized by Sangon (Shanghai, China). The sequence of primers is summarized in **Supplementary Table 3**  Click here for additional data file
Genes (15): FOS, IL6, KIF11, CCNB1, TOP2A, ASPM, IGF1, GAPDH, EGFR, IL1B, CXCL8, CAT, PTGS2, NCAPG, TP53

Column: Table_11.DOCX-0-Gene_symbol
Caption: information of these downregulated and upregulated candidate genes is also listed (Supplementary Tables 10, **11**)  Click here for additional data file
Genes (201): SERPINH1, FAM169A, COL1A2, MMS22L, FKBP14, MELK, EDARADD, NAP1L1, CDK4, DEPDC1B, GSTA4, TMEM245, PCDHB14, RPL22L1, COL1A1, DPEP1, CCDC88C, TPX2, BCL9, SLC6A4, LAPTM4B, RNF43, GJA5, MAGED2, CBX5, HSDL1, CDH13, EXO1, GPX7, RHBG, CENPF, ASPM, WDR76, FOXRED2, KIFC1, MCM7, HELLS, NDC80, ANLN, HMGA2, SERPINI1, MCM5, DBN1, FLVCR1, KIF15, VPS72, LRRC1, SRD5A3, VCAN, DLGAP5, PLAGL2, ZSWIM5, ACLY, BAMBI, ATP8B2, KCNJ10, AURKA, CKAP2, MCM2, NDRG3, SPDL1, KIF11, RFC3, BARD1, CENPO, KPNA2, DGKK, SLC22A11, TUBG1, IGF2BP2, ACSL4, LYPD1, ALDH18A1, CDON, CCNB1, FANCI, ROBO1, PBK, ERVMER34-1, PRTG, QPCT, LEF1, SOBP, DEPDC1, FIGN, EPHB2, PKM, CCND2, CHGB, ARHGAP11A, FADS2, PTK7, MAP1B, CDK6, KIF18A, PXYLP1, PRKAA2, ZMYM3, MAPK13, CEP68, USP21, SKA3, NETO2, PLK4, TTYH3, MSH2, OXCT1, SKP2, XRCC2, ENAH, VANGL2, NREP, RBP1, SPP1, RRM2, SPARCL1, SKA1, PEG10, GAS2L3, BCL11A, RCN2, TMEM182, TMEM98, ITM2C, E2F5, HUNK, FOXM1, IGF2BP1, SNRPB, MME, FOXQ1, RACGAP1, NDN, GPD1L, HEY1, NPNT, OLFML3, COLEC12, MKI67, BRIP1, HIF1AN, SLC7A11, MCM4, CKAP2L, IGDCC3, ATP1A2, SCML2, EIPR1, RAD51AP1, ZWINT, ACTG2, LAMC1, TET1, CDKN3, TICRR, B4GALT6, SLC7A6, NUSAP1, SEMA3C, SLC1A5, TOP2A, CDCA5, ZNF711, RAPGEFL1, KNTC1, TGFB2, KCNJ5, TRIM28, NCAPG, ITGA6, LIN28B, CKB, NCAPD2, MYBL2, C1orf198, ZNRF3, PLCG1, TRIB2, FDFT1, CDH11, CRABP2, PRIM1, CDK1, NKD1, PTPN14, PLAG1, TRIM59, CHEK1, CPE, PGAP1, SLC26A2, ZNF704, NT5DC2, PLK1, ZBED8, PRR11, COL4A1, TP53, MCM3, KIF23, FREM2

Column: Table_6.DOCX-0-TF
Caption: information of the TFs predicted for the upregulated or downregulated DE-miRNAs is also listed (**Supplementary Tables 6**)  Click here for additional data file
Genes (10): ESRRG, CEBPB, EED, HNF4A, NR0B2, CREB1, GTF2I, KLF4, PKM, MAZ

Column: Table_10.DOCX-0-Gene_symbol
Caption: (Figure 3C). Detailed information of these downregulated and upregulated candidate genes is also listed (**Supplementary Tables 10**)  Click here for additional data file
Genes (250): CYFIP2, SERPINA3, BHMT, TMPRSS2, SHMT1, SUCLG2, RAB27A, FTCD, HPX, NR4A3, TP53INP1, CES3, THBS1, NR3C2, DECR1, HABP2, ZSWIM6, PRG4, CPEB4, TREM1, ITIH3, BBOX1, DEPDC7, GSAP, OTC, SGK1, MT1HL1, KAT2B, XDH, MAP7, FOS, GOT1, CES1, EGFR, CYP1A1, EPAS1, BACH2, SLPI, C4BPA, SULT1A2, AQP3, GDA, ACADSB, VIPR1, TSKU, FMO4, ACAA2, FGG, ERRFI1, CCL21, FGD4, LIFR, FGB, SEC14L2, CYB5A, EEIG1, NPY1R, IGFBP3, CXCL14, HPD, PROZ, LONRF2, RGS2, SH3RF1, DUSP5, SIAE, PGLYRP2, CYP26A1, CYP4X1, ZDBF2, SOD2, DUSP1, MT1B, RND3, HOOK1, SLC20A1, CDC37L1, CETP, AASS, IFITM1, SLC4A4, DCN, NR4A1, NNMT, CXCL2, RNF19A, CA2, C1R, USP12, JUNB, ORM1, CYP2J2, FXYD1, NR4A2, SRD5A1, SCP2, ABCB11, GBP2, INSIG1, MYO1B, CDH19, SERPINB9, GPM6A, ESR1, PRKAG2, TNIK, MBNL2, CLDN1, CYP3A43, MT1X, VNN1, FNIP2, ARHGEF12, EGR1, TLR3, GABARAPL1, UPP1, HHIP, CYP8B1, MGST1, CD55, GNMT, C8B, NFKBIZ, ETS2, CYP3A5, C6, SETBP1, UGP2, PCK2, MT1E, REPS2, PHLDA1, SDC4, SERPINC1, NFIB, ZBTB21, CCL2, PDE7B, NNT, SIPA1L2, ADM, EPHA2, SYBU, ATF3, RORA, PON3, CTSS, IGF1, MT1F, DBT, RCAN1, SAMD12, AGPAT2, CXCL8, CXCL1, N4BP2L1, CAT, COX7B, MT1H, GLS2, ICAM1, ADAMTS1, BCKDHB, TPD52L1, PON1, SLC7A2, NFIA, GBE1, ABAT, BMP10, CTSO, CPED1, TTR, KIAA1671, AKAP12, BKGD, IL1B, NTN4, CSRNP1, TTC36, CPM, RUNDC3B, FGL1, CFI, PDK4, KLF9, TIPARP, ZFP36, MGLL, BZW1, GCLM, NAMPT, SLITRK3, AADAC, INHBC, EDEM1, BIRC3, SOCS2, PROS1, DHTKD1, CFH, FGF14, GHR, SORBS1, OCIAD2, IFI44L, ZFAND5, TSPYL5, EDNRB, MMAA, TRIB1, ARRDC3, NRG1, MCL1, KIAA0040, PCTP, IL13RA1, ALDH6A1, AFF3, F2, SORL1, ALDH2, IL6, GFRA1, RBP5, SLC31A1, MCC, BHLHE40, HSD11B1, CPEB3, CP, SATB1, SMIM14, SGMS2, SERPINE1, GATM, GCLC, USP2, ATP2B2, SLC25A15, IL4R, PTGS2, AGXT2, MAP3K5, APCS, SLC1A1, MT2A, ABHD2, SDHD

Column: Table_7.DOCX-0-TF
Caption: 2C. Regarding the downregulated hub miRNAs, the predicted TFs included NR3B3, SHP, CDKN1A, KLF3, USP**7**  Click here for additional data file
Genes (6): KLF3, NR0B2, USP7, ESRRG, CDKN1A, HSF2
